Paper: PMC10787762
Gene lists read by software from the paper's tables and supplementary files (Rummagene). Names were converted to human gene symbols, whatever the organism studied; row order is not kept.

Column: 41419_2024_Article_6435.nxml-Table_1-Target
Genes (5): ASNS, DHFR, GLS, SLC1A5, SLC6A14
